Paper: PMC3322340
Gene lists read by software from the paper's tables and supplementary files (Rummagene). Names were converted to human gene symbols, whatever the organism studied; row order is not kept.

Column: fgene-03-00054.nxml--Gene
Caption: 19 regional comparisons reaching genome wide significance at the p < 0.01 level (Table **5**)  The top 30 most significantly associated 11-probe regionsBLCAPRAB1BC1orf103SGCE, PEG10SIN3A, SIN3AERMAP, CCDC23SIN3AACTR3CZNF562ACTR3C, LRRC61ARRDC3LIN37GGA1
Genes (9): ACTR3C, ZNF562, LIN37, SIN3A, ARRDC3, BLCAP, GGA1, LRIF1, RAB1B
